Paper: PMC12395545
Source: Rummagene, which extracts columns of genes from supplementary tables. Genes are given as human symbols even where the study used another organism, and not in the table's order.

Column: NIHMS2106037-supplement-appendix.docx-1-Symbol; NIHMS2106037-supplement-appendix.docx-2-Symbol; NIHMS2106037-supplement-appendix.docx-3-Symbol; NIHMS2106037-supplement-appendix.docx-4-Symbol; NIHMS2106037-supplement-appendix.docx-5-Symbol; and 1 more
Genes (89): ACTB, AIM2, APOBEC3G, ATG5, AZI2, B2M, CARD9, CASP1, CASP10, CASP8, CCL3, CCL5, CD40, CD80, CD86, CHUK, CTSB, CTSL, CTSS, CXCL10, CXCL11, CXCL8, CXCL9, CYLD, DDX3X, DHX58, FADD, FOS, GAPDH, HPRT1, HSP90AA1, IFIH1, IFNA1, IFNA2, IFNAR1, IFNB1, IKBKB, IL12A, IL12B, IL15, IL18, IL1B, IL6, IRAK1, IRF3, IRF5, IRF7, ISG15, JUN, MAP2K1, MAP2K3, MAP3K1, MAP3K7, MAPK1, MAPK14, MAPK3, MAPK8, MAVS, MEFV, MX1, MYD88, NFKB1, NFKBIA, NLRP3, NOD2, OAS2, PIN1, PSTPIP1, PYCARD, PYDC1, RELA, RIGI, RIPK1, RPLP0, SPP1, STAT1, SUGT1, TBK1, TICAM1, TKFC, TLR3, TLR7, TLR8, TLR9, TNF, TRADD, TRAF3, TRAF6, TRIM25

Column: NIHMS2106037-supplement-appendix.docx-7-Gene
Genes (21): AIM2, APOBEC3G, CCL5, CTSS, CXCL10, CXCL11, CXCL8, CXCL9, DHX58, FOS, IFIH1, IFNB1, IL12A, IRF7, ISG15, MX1, OAS2, RIGI, STAT1, TLR3, TRIM25
